Gene lists read by software from the paper's tables and supplementary files (Rummagene). Names were converted to human gene symbols, whatever the organism studied; row order is not kept.

Genes (2279): A2M, AASS, ABCA10, ABCA6, ABCA9, ABCB11, ABCC4, ABCC9, ABCD2, ABCG2, ABHD18, ABHD2, ABHD3, ABI3BP, ABLIM1, ABRA, ABTB2, ACAA1, ACACB, ACADL, ACADVL, ACE2, ACER2, ACO2, ACOT11, ACOX3, ACSL1, ACSL3, ACSS1, ACSS3, ACTA1, ACTA2, ACTB, ACTC1, ACTG1, ACTN1, ACTN2, ACTN4, ACVR1C, ACYP2, ADAM18, ADAM19, ADAM22, ADAM32, ADAMTS12, ADAMTS19, ADAMTS3, ADAMTS6, ADAMTS7, ADAMTS9, ADAMTSL1, ADAMTSL3, ADAMTSL5, ADCY10, ADCY2, ADGRA3, ADGRB3, ADGRD1, ADGRG6, ADGRL2, ADGRL3, ADGRV1, ADIRF, ADK, ADNP2, ADRA1A, AEBP2, AFAP1, AFAP1L2, AFF1, AFF2, AFF3, AFG1L, AFG2A, AGBL1, AGBL3, AGBL4, AGL, AGMO, AGPAT4, AGTPBP1, AGTR1, AHR, AHRR, AIG1, AK3, AKAP11, AKAP13, AKAP19, AKAP6, AKAP9, AKT3, ALCAM, ALDH1A2, ALDOA, ALPK1, ALPK2, ALPK3, ALS2CL, AMOTL1, AMPD1, AMPD3, AMPH, AMY2B, ANAPC10, ANGPT1, ANGPTL4, ANK2, ANK3, ANKDD1B, ANKH, ANKIB1, ANKRD1, ANKRD12, ANKRD17, ANKRD2, ANKRD33B, ANKRD44, ANKRD45, ANKRD46, ANKRD50, ANKRD7, ANKRD9, ANKS1B, ANKUB1, ANO10, ANO5, ANO6, ANOS1, ANTXR1, ANTXR2, ANXA2, ANXA5, AOPEP, AP1S2, APBA1, APBA2, APBB2, APEX1, APOA1, APOB, APP, AQP7, AR, ARAP2, ARB2A, AREG, ARFGEF1, ARFGEF3, ARFIP1, ARHGAP10, ARHGAP15, ARHGAP18, ARHGAP24, ARHGAP28, ARHGAP29, ARHGAP31, ARHGAP42, ARHGAP44, ARHGAP6, ARHGEF12, ARHGEF28, ARHGEF38, ARHGEF6, ARID1B, ARID5A, ARID5B, ARK2N, ARL13B, ARL15, ARL5A, ARMCX4, ARMH4, ARSJ, ART3, ASAH1, ASAH2B, ASAP1, ASB10, ASB11, ASB15, ASB18, ASB2, ASB3, ASB4, ASB5, ASB9, ASCC3, ASPG, ASPM, ASTN1, ASTN2, ATF3, ATF7IP2, ATG10, ATL1, ATP10B, ATP10D, ATP11C, ATP13A3, ATP13A4, ATP1A1, ATP1A2, ATP1A4, ATP1B1, ATP1B3, ATP1B4, ATP2A2, ATP2B4, ATP2C1, ATP5F1D, ATP5MC1, ATP5MC3, ATP5ME, ATP6V1F, ATP7A, ATP8A1, ATP8A2, ATP8B1, ATP9B, ATRNL1, ATRX, AUTS2, AVIL, AZIN1, B3GALT5, B4GALT1, BAALC, BAAT, BABAM2, BACE2, BACH1, BACH2, BANK1, BAZ1A, BAZ2B, BBS9, BBX, BCHE, BCL2, BCO2, BDNF, BET1, BFSP1, BICC1, BICD1, BICD2, BLTP1, BMAL2, BMP2K, BMP5, BMPER, BMPR1A, BMPR1B, BMPR2, BNIP3L, BOD1L1, BRCA2, BRD10, BRINP1, BRINP3, BRIP1, BRMS1L, BSG, BTBD16, BTG1, BTG2, BTLA, BZW2, C14orf180, C14orf39, C1orf21, C21orf91, C2orf69, C3orf52, C4BPB, C4orf17, C4orf36, C4orf51, C5AR1, C5orf46, C5orf47, C7, C8orf34, C8orf88, CA8, CAB39L, CACHD1, CACNA1B, CACNA1C, CACNA1D, CACNA1E, CACNA2D1, CACNA2D3, CACNB2, CACNB4, CADM1, CADPS, CADPS2, CALB1, CALCOCO2, CALCRL, CALD1, CAMK1D, CAMK2B, CAMK2D, CAMK4, CAP2, CARMIL1, CASP10, CASP3, CASP8, CASQ2, CATSPERB, CATSPERT, CAV1, CAV2, CBLB, CBR4, CCBE1, CCDC102B, CCDC107, CCDC110, CCDC13, CCDC138, CCDC141, CCDC146, CCDC148, CCDC158, CCDC171, CCDC181, CCDC192, CCDC30, CCDC63, CCDC88C, CCDC91, CCN1, CCNI, CCNJL, CCSER1, CCSER2, CD200R1, CD226, CD36, CDC14A, CDC37, CDC37L1, CDC42BPA, CDC50A, CDCA2, CDH11, CDH12, CDH13, CDH18, CDH19, CDH2, CDH20, CDH6, CDH8, CDHR3, CDIN1, CDK14, CDK18, CDK6, CDK8, CDKL2, CDKL3, CDKL4, CDKN1A, CDS1, CELF2, CEMIP2, CENPC, CENPL, CEP126, CEP152, CEP85L, CERS6, CES2, CFAP251, CFAP299, CFAP58, CFAP70, CFAP95, CFAP96, CFAP97, CFL2, CFTR, CHCHD10, CHD7, CHIC2, CHM, CHN2, CHODL, CHPT1, CHRM2, CHST11, CHST7, CHST9, CHSY3, CIP2A, CKM, CKMT2, CLASP1, CLCN3, CLDN11, CLEC2A, CLEC2B, CLEC2D, CLIC2, CLIC4, CLIC5, CLIP1, CLOCK, CLSTN2, CLVS1, CMSS1, CMTM8, CMYA5, CNBD1, CNGA1, CNGB3, CNKSR2, CNKSR3, CNN1, CNOT6L, CNST, CNTLN, CNTN3, CNTN4, CNTN5, CNTNAP2, CNTNAP3, CNTNAP3B, CNTNAP5, COBLL1, COG5, COL12A1, COL14A1, COL19A1, COL21A1, COL23A1, COL24A1, COL25A1, COL28A1, COL4A1, COL4A2, COL4A3, COL4A5, COL8A1, COL9A1, COLEC10, COLQ, COMMD10, COQ10A, COQ8A, CORIN, CORO6, COX4I1, COX5A, COX5B, COX6A2, COX7B2, CPE, CPEB2, CPEB4, CPED1, CPNE4, CPNE5, CPNE8, CPOX, CPQ, CPS1, CRACD, CRACDL, CREB5, CREM, CRIM1, CRIP2, CRIP3, CRPPA, CRY1, CRYAB, CRYM, CSDC2, CSGALNACT1, CSMD3, CSRP3, CTBS, CTIF, CTNND2, CTTNBP2, CUX1, CWC27, CXADR, CXXC4, CYB5R1, CYP2J2, CYP7B1, CYRIB, CYSLTR1, CYSTM1, CYTIP, CYYR1, DAAM2, DACH1, DAPK2, DAPK3, DCBLD2, DCHS2, DCLK1, DCLK2, DDAH1, DDR2, DDX3Y, DDX60, DDX60L, DECR1, DENND1B, DENND2C, DENND4C, DENND5B, DES, DGKB, DGKD, DGKG, DGKH, DGKI, DGLUCY, DHRS9, DHRSX, DHX32, DIAPH1, DIAPH2, DIAPH3, DIO2, DIP2C, DIPK2A, DISC1, DKK2, DKK3, DLC1, DLG1, DLG2, DLGAP1, DMD, DMPK, DMRT1, DNAAF11, DNAAF9, DNAH11, DNAH12, DNAH14, DNAH5, DNAH6, DNAH7, DNAI3, DNAI4, DNAJA4, DNAJB5, DNAJC6, DNAJC9, DNER, DNM3, DOCK11, DOCK3, DOCK4, DOCK5, DOCK8, DOCK9, DOK6, DOK7, DPY19L1, DPY19L2, DPY19L4, DPYS, DPYSL3, DRC11, DSC1, DSE, DSP, DST, DSTN, DTNA, DTX2, DUSP19, DYM, DYNC2H1, DYRK1A, DYRK3, DZIP1, DZIP3, EAF2, ECT2L, EDA, EDA2R, EDIL3, EDNRA, EEF1A1, EEF1AKMT1, EEPD1, EFCAB11, EFCAB13, EFEMP1, EFNA5, EFR3A, EFS, EGF, EGFR, EGLN3, EGR1, EIF1AY, EIF2AK3, EIF4E, EIF5B, ELAVL2, ELAVL4, ELF1, ELF2, ELL2, ELMO1, ELOVL5, ELOVL6, EMB, EML6, ENAH, ENAM, ENOSF1, ENOX1, ENPEP, ENPP1, ENPP6, ENTPD6, ENTREP2, EPB41L3, EPB41L4A, EPHA4, EPHA7, EPN2, EPS15L1, EPS8, ERAP1, ERBB4, ERBIN, ERC2, ERI1, ERICH3, ERICH5, ESR1, ESR2, ESRRG, ESYT3, ETFDH, ETV1, EVA1C, EVI5, EXOC1, EXOC2, EXOC6B, EXOG, EXT1, EYA1, EYA4, EYS, F11, F3, FAAH2, FABP3, FADS3, FAM107A, FAM110B, FAM114A1, FAM13A, FAM151B, FAM169A, FAM171B, FAM177A1, FAM184A, FAM184B, FAM193A, FAM194C, FAM216B, FAM219B, FAM241A, FARP1, FAT1, FAT3, FAT4, FBN1, FBN2, FBXL17, FBXL18, FBXL22, FBXL7, FBXO21, FBXO32, FBXO34, FBXO40, FBXW7, FCHO2, FCHSD2, FEM1C, FER, FER1L6, FERMT2, FGD4, FGF12, FGF13, FGF14, FGF2, FGF5, FGF7, FGFR1, FHIT, FHL1, FHL2, FHOD3, FIGN, FILIP1, FILIP1L, FIRRM, FKBP5, FLACC1, FLNA, FLNB, FLNC, FLRT2, FMN1, FMNL2, FNBP1, FNDC3A, FNDC3B, FNIP2, FOCAD, FOS, FOXN3, FOXO3, FOXP1, FOXP2, FPGT-TNNI3K, FRAS1, FREM1, FREM2, FRK, FRMD3, FRMD4B, FRMD5, FRMD6, FRMD7, FRMPD4, FRRS1L, FRY, FRYL, FRZB, FSD1L, FSD2, FSTL1, FSTL3, FSTL4, FUT8, FXYD1, FYB1, FYB2, FYN, G0S2, G3BP2, GAB1, GAB3, GABARAPL1, GABRA4, GABRB1, GABRE, GABRR2, GADD45B, GADL1, GAK, GALNT10, GALNT13, GALNT17, GALNT7, GALNT8, GALNTL6, GARIN1B, GARNL3, GAS2, GATA4, GATA6, GBE1, GBX1, GCNA, GCNT1, GDA, GDAP1, GEM, GFOD1, GFPT1, GGT7, GHR, GIPC2, GJC1, GLI3, GLIS3, GLRB, GLRX, GLS, GMNC, GNA14, GNB4, GNG7, GOLIM4, GOT1, GP6, GPA33, GPAT3, GPC3, GPC5, GPC6, GPD1L, GPHN, GPR156, GPR158, GPR75-ASB3, GPRIN3, GRAMD1B, GRAMD1C, GRB10, GRB14, GREB1L, GRIA2, GRIA3, GRIA4, GRID2, GRIK2, GRIK4, GRIN3A, GRIP1, GRIP2, GRM1, GRM3, GRM8, GSDME, GSTCD, GSTK1, GTF2E2, GUCY1A1, GUCY1A2, GUCY1B1, GULP1, GXYLT1, GYS2, H3-3B, HACD1, HADHA, HADHB, HAND2, HAUS6, HAVCR2, HBA2, HBB, HCLS1, HCN1, HCRTR2, HDAC8, HDAC9, HDDC2, HDX, HECTD2, HECW2, HELQ, HEPH, HERC3, HERC4, HERC5, HERC6, HEY2, HHAT, HIF3A, HIP1, HIPK2, HIVEP1, HIVEP2, HIVEP3, HMCN1, HMGB1, HMGCLL1, HMGN3, HMGN5, HNRNPC, HNRNPDL, HOMER1, HOOK2, HOPX, HPGD, HPGDS, HPRT1, HPSE2, HS3ST3A1, HS3ST5, HS6ST2, HS6ST3, HSF1, HSPA1A, HSPA2, HSPA4L, HSPA5, HSPB1, HSPB3, HSPB6, HSPB7, HSPB8, HSPBAP1, HSPG2, HTR4, HTR7, HUS1, HUWE1, HYAL4, HYCC1, HYDIN, IAPP, IDH2, IER3, IFRD1, IFT74, IGF1R, IGFBP2, IGFBP5, IGFBP7, IGFL3, IGSF1, IGSF11, IL15, IL17B, IL19, IL1R1, IL1RAP, IL1RAPL1, IL1RAPL2, IL20RB, IL33, IL34, IL7, ILDR2, IMMP2L, IMPG2, INHBA, INPP4B, INSL6, INSR, INTS12, INTS9, IP6K3, IPMK, IPO11, IPO5, IQCJ-SCHIP1, IQCN, IQGAP1, IQGAP2, IQUB, IRS2, ITGA1, ITGA11, ITGA2, ITGA7, ITGA9, ITGAV, ITGB1, ITPKB, ITPR1, ITPR2, JADE1, JADE3, JAK2, JAKMIP2, JAM2, JAZF1, JMY, JPH1, JPH2, JUN, JUNB, JUP, KALRN, KANK1, KATNAL2, KBTBD12, KCNAB1, KCNC2, KCND2, KCND3, KCNE1, KCNE4, KCNG2, KCNH5, KCNH7, KCNH8, KCNIP4, KCNJ3, KCNK1, KCNK13, KCNMB2, KCNMB4, KCNQ3, KCNQ5, KCNS3, KCNT2, KCTD16, KCTD8, KDM4C, KDM5D, KDM6A, KHDRBS3, KIAA0232, KIAA0825, KIAA1217, KIAA1328, KIAA1549L, KIAA1614, KIAA1958, KIF13A, KIF1A, KIF1B, KIF21A, KIF26B, KIF2A, KIFAP3, KLF12, KLF6, KLF7, KLHL13, KLHL2, KLHL20, KLHL24, KLHL25, KLHL3, KLHL31, KLHL32, KLHL42, KLHL7, KLKB1, KLRC1, KLRD1, KLRF2, KMT2C, KMT2E, KTN1, L3MBTL4, LACTB2, LAMA2, LAMA3, LAMA4, LAMB1, LANCL2, LARGE1, LARP1B, LARP7, LATS2, LBH, LCLAT1, LCORL, LDB2, LDB3, LDHB, LDLRAD4, LEKR1, LEPR, LHFPL2, LHFPL3, LIMCH1, LIMS2, LIPA, LIX1, LMAN1L, LMCD1, LMNTD1, LMOD2, LNX1, LONRF3, LPCAT2, LPCAT4, LPIN1, LPIN2, LPL, LPP, LRAT, LRBA, LRCH2, LRFN5, LRMDA, LRP12, LRP1B, LRP2BP, LRRC2, LRRC23, LRRC39, LRRC49, LRRC53, LRRC66, LRRC69, LRRC7, LRRC8B, LRRC9, LRRFIP1, LRRFIP2, LRRK2, LRRTM4, LRTM3, LSAMP, LSM6, LSMEM1, LTBP1, LTBP2, LTF, LUZP2, LY96, MACF1, MACIR, MACROD2, MAEA, MAFK, MAGED1, MAGI1, MAGI2, MALRD1, MAMDC2, MAML1, MAML2, MAML3, MAN1A1, MAN2A1, MANBA, MAOA, MAP1LC3A, MAP2, MAP3K3, MAP3K7, MAP3K7CL, MAP4, MAP4K4, MAP7, MAP7D2, MAPK10, MAPK4, MAPRE2, MARK3, MASP1, MAST4, MAT2A, MATN2, MB, MBD5, MBNL1, MBNL2, MBNL3, MBOAT2, MCC, MCF2, MCF2L, MCF2L2, MCTP1, MCTP2, MCUB, MDFIC, MDGA2, ME1, MECOM, MED12L, MED13L, MEF2A, MEF2C, MEIS2, MET, METTL14, METTL24, MFGE8, MFN2, MFSD1, MGAT4C, MGLL, MGST2, MGST3, MID1, MIPEP, MIPOL1, MITF, MKLN1, MLF1, MLIP, MLLT3, MMD, MMP16, MMP2, MOB1B, MOB3B, MORC4, MORF4L2, MOXD1, MPDZ, MPP3, MPP4, MPRIP, MRAP2, MRAS, MRC1, MRPS25, MSANTD1, MSANTD4, MSH4, MSI2, MSN, MSRB3, MSS51, MT-ATP6, MT-CO1, MT-CO2, MT-CO3, MT-ND3, MT-ND4, MT-ND4L, MT2A, MTA1, MTCH1, MTCP1, MTERF1, MTHFD1L, MTHFD2L, MTMR1, MTMR7, MTSS1, MTTP, MTUS1, MTUS2, MUC13, MXRA7, MYBL1, MYBPC1, MYBPC3, MYCBP2, MYH15, MYH6, MYH7, MYH9, MYL12A, MYL2, MYL3, MYL4, MYL6, MYL7, MYL9, MYLK, MYLK3, MYLK4, MYO10, MYO16, MYO18B, MYO1D, MYO3B, MYO5B, MYOCD, MYOF, MYOM1, MYOM2, MYOM3, MYOT, MYOZ2, MYPN, MYRFL, N4BP2, N4BP2L1, N4BP2L2, NAA11, NAA15, NAALADL2, NAF1, NALCN, NALF1, NAMPT, NAV2, NBAS, NBDY, NBEAL1, NCALD, NCAM1, NCAM2, NCEH1, NCKAP5, NCOA2, NCOA7, NCOR2, NDFIP2, NDUFAF6, NDUFS2, NDUFV1, NEB, NECAB1, NEDD4L, NEDD9, NEGR1, NEK1, NEK10, NEK11, NEK5, NEK7, NELFA, NELL2, NES, NEXN, NF1, NFATC1, NFIA, NFIB, NFKB1, NFKBIA, NFKBIZ, NFXL1, NHS, NIBAN1, NID1, NINJ2, NINL, NIPAL1, NIPBL, NKAIN1, NKAIN2, NKAIN3, NKAPL, NLGN4X, NLGN4Y, NMRK2, NNMT, NOAZFP, NOD1, NOL4, NOPCHAP1, NOSTRIN, NOVA1, NOX4, NPAS3, NPEPPS, NPFFR2, NPNT, NPPA, NPPB, NPR3, NR3C2, NR4A1, NR4A3, NRAP, NRCAM, NREP, NRG1, NRIP1, NRK, NRN1, NRP1, NRXN1, NRXN3, NSG2, NSMCE2, NSUN7, NT5C2, NT5DC1, NTN1, NTRK2, NTRK3, NTSR1, NUAK1, NUBPL, NUDT4, NUDT8, NUMB, NUP210L, NXPH1, OBSCN, OGT, ONECUT2, OPCML, OPHN1, OSBPL10, OSBPL1A, OSBPL3, OSBPL6, OSMR, OSTN, OTOGL, OTUD1, OTULIN, P2RY14, P3H2, P4HA1, PABIR3, PACRGL, PACS1, PAG1, PAIP2, PAIP2B, PAK1, PALLD, PALM2AKAP2, PALMD, PAM, PAPPA2, PAPSS1, PARD3, PARD3B, PARM1, PARP8, PARVA, PATJ, PAWR, PBX1, PCCA, PCDH15, PCDH17, PCDH7, PCDH9, PCGF3, PCGF5, PCLO, PCM1, PCMTD1, PCNX1, PCNX2, PCNX4, PCSK5, PCSK6, PDE10A, PDE11A, PDE1A, PDE1C, PDE3B, PDE4D, PDE4DIP, PDE5A, PDE7A, PDE8A, PDE8B, PDGFC, PDGFD, PDGFRL, PDK4, PDLIM1, PDLIM3, PDLIM5, PDLIM7, PDP1, PDS5A, PDZD2, PDZK1, PDZRN3, PEAK1, PEBP4, PELI2, PERM1, PEX5L, PFKFB1, PFKFB4, PFKP, PGCKA1, PGM5, PGP, PHACTR1, PHACTR2, PHEX, PHF14, PHF3, PHIP, PHLDA1, PHLDB2, PHYHIPL, PICALM, PID1, PIK3R1, PIP5K1B, PITPNC1, PKD2, PKD2L2, PKHD1L1, PKIA, PKIB, PKP2, PKP4, PLA1A, PLA2G12B, PLAGL1, PLB1, PLCB1, PLCB4, PLCE1, PLCH1, PLCL1, PLCL2, PLCXD3, PLCZ1, PLD1, PLD5, PLEKHA5, PLEKHA7, PLEKHF2, PLEKHG1, PLET1, PLGRKT, PLIN2, PLN, PLPP1, PLPP3, PLPPR1, PLS3, PLSCR4, PLXDC2, PLXNA2, PLXNA4, PNN, POF1B, POLA1, POLH, POLN, POLQ, POLR2M, POMK, POPDC1, POPDC2, POR, POSTN, POU6F2, PPA2, PPARGC1A, PPARGC1B, PPFIA2, PPFIA4, PPFIBP1, PPHLN1, PPIP5K2, PPM1A, PPM1B, PPM1E, PPM1K, PPM1L, PPP1R12A, PPP1R12B, PPP1R13B, PPP1R13L, PPP1R14C, PPP1R16A, PPP1R1C, PPP1R36, PPP1R3A, PPP1R42, PPP1R9A, PPP2CB, PPP2R2B, PPP2R2C, PPP3CA, PRAG1, PRCP, PRDM16, PRDM5, PRDM6, PRDX6, PRELID2, PREX2, PRICKLE1, PRICKLE2, PRIM2, PRIMPOL, PRKAA2, PRKAG2, PRKAR1A, PRKCA, PRKCH, PRKD1, PRKG1, PRKG2, PRKN, PRLR, PRMT8, PROM1, PROS1, PROX1, PRR16, PRRX1, PRSS23, PRSS50, PRUNE2, PSD3, PSIP1, PSME4, PSTPIP2, PTCHD4, PTDSS1, PTGDS, PTGER3, PTGFR, PTH2R, PTK2B, PTN, PTP4A3, PTPDC1, PTPN1, PTPN11, PTPN13, PTPN14, PTPRB, PTPRD, PTPRE, PTPRG, PTPRK, PTPRM, PTPRN2, PTPRQ, PTPRR, PTS, PUM3, PWWP3B, PXDNL, PXK, PXYLP1, PYGB, QKI, QTMAN, R3HDM2, RAB11FIP1, RAB21, RAB28, RAB2A, RAB3C, RAB8B, RABGAP1L, RAD51AP2, RAI14, RALGAPA1, RALGPS2, RALYL, RANBP17, RAP1B, RAP1GDS1, RAP2A, RAPGEF2, RAPGEF4, RAPGEF5, RAPH1, RASAL2, RASD1, RASEF, RASGEF1B, RASGRF2, RB1, RB1CC1, RBBP8, RBFOX1, RBFOX2, RBM10, RBM20, RBM24, RBM26, RBM46, RBMS1, RBMS3, RBMX, RBPJ, RBPMS, RCAN1, RCAN2, RCHY1, RCOR3, RCSD1, REDIC1, RELL1, RELN, REPS2, RERE, RERGL, REV3L, RFLNA, RFTN1, RFX3, RGL1, RGPD1, RGS22, RGS3, RGS6, RGS7, RGS7BP, RHEB, RHOB, RHOBTB1, RICTOR, RIMS2, RIT2, RND3, RNF103-CHMP3, RNF115, RNF144B, RNF146, RNF150, RNF152, RNF175, RNF207, RNF212B, RNF216, RNF217, RNF38, RNF4, RNF6, RNPC3, ROBO1, ROBO2, ROCK2, ROGDI, ROR1, ROR2, RORA, RORB, RPL37A, RPL3L, RPLP1, RPS29, RPS4Y1, RPS6KA3, RRAS2, RRM2B, RRP12, RSRC1, RSRP1, RTN4, RTTN, RUBCN, RUFY3, RUNDC3B, RUNX1, RUNX1T1, RUSC2, RXFP1, RYK, RYR2, SACK1B, SACS, SAMD12, SAMD4A, SAMTOR, SAT1, SAXO1, SBSPON, SCAPER, SCD5, SCFD2, SCLT1, SCMH1, SCN3A, SCRG1, SCUBE2, SDC2, SDCBP, SEC24B, SEC24D, SEC31A, SEL1L2, SELENOW, SEMA3A, SEMA3C, SEMA3D, SEMA3E, SEMA3G, SEMA4B, SEMA5A, SEMA6A, SENP6, SERP1, SERPINI2, SESN3, SETBP1, SEZ6L, SF1, SFMBT2, SFRP1, SFXN4, SGCD, SGCG, SGIP1, SGMS1, SGMS2, SGPP2, SH2D4A, SH3BGR, SH3D19, SH3GL2, SH3GL3, SH3GLB1, SH3RF1, SH3RF2, SH3RF3, SH3TC2, SHC3, SHC4, SHISA5, SHLD2, SHROOM3, SIK3, SIPA1L1, SLAIN2, SLC10A1, SLC10A6, SLC10A7, SLC12A8, SLC13A3, SLC14A2, SLC16A10, SLC16A12, SLC16A7, SLC1A2, SLC1A3, SLC20A2, SLC22A1, SLC22A17, SLC22A3, SLC25A21, SLC25A36, SLC25A37, SLC25A4, SLC26A5, SLC26A7, SLC27A6, SLC28A1, SLC29A1, SLC29A2, SLC2A13, SLC2A4, SLC2A9, SLC30A9, SLC35F1, SLC35F3, SLC35G2, SLC38A1, SLC38A2, SLC38A6, SLC39A10, SLC39A12, SLC39A8, SLC41A1, SLC41A2, SLC44A5, SLC4A10, SLC4A3, SLC4A4, SLC5A1, SLC6A6, SLC7A11, SLC7A13, SLC7A2, SLC7A6, SLC8A1, SLC8A3, SLC9A7, SLC9A9, SLC9B1, SLC9B2, SLC9C1, SLC9C2, SLCO1A2, SLCO1B1, SLCO1C1, SLCO3A1, SLCO4C1, SLCO5A1, SLCO6A1, SLIT2, SLIT3, SLMAP, SLN, SMAD1, SMAD6, SMARCA1, SMARCA2, SMARCA5, SMARCAD1, SMC5, SMCHD1, SMCO2, SMG1, SMIM12, SMIM14, SMOC1, SMOC2, SMTN, SMURF1, SMYD1, SMYD2, SMYD3, SNAP91, SNCA, SNCG, SNRK, SNRPN, SNTB1, SNTG1, SNX14, SNX24, SNX25, SNX31, SNX9, SOCS6, SORBS1, SORBS2, SORCS3, SORT1, SOS2, SOX6, SPAM1, SPARCL1, SPATA16, SPATA22, SPATA6L, SPATS2L, SPC25, SPCS3, SPDYA, SPEG, SPHKAP, SPIDR, SPIRE1, SPMAP2L, SPMIP2, SPOCK1, SPOCK3, SPON2, SPPL2A, SPRED1, SPRED2, SPRY1, SPTBN1, SRFBP1, SRGAP2B, SRPK2, SSBP1, SSBP2, SSH2, SSPN, ST3GAL1, ST3GAL6, ST6GALNAC3, ST6GALNAC5, ST7, ST8SIA1, ST8SIA6, STAG1, STAMBPL1, STARD4, STARD7, STAT3, STAT4, STAU2, STEAP1B, STIM1, STIM2, STK17A, STK26, STK3, STK31, STK38, STK38L, STK39, STOM, STOX2, STPG2, STRIP2, STRN, STRN3, STX18, STXBP5, STXBP5L, STXBP6, STYK1, SUGCT, SULT1B1, SULT1C2, SUPT3H, SUSD1, SV2C, SVIL, SYBU, SYCP2, SYN3, SYNDIG1, SYNJ2, SYNPO2, SYNPR, SYT10, SYT16, SYT2, SYTL2, TAB2, TAB3, TACC1, TAFA2, TAFA4, TANC1, TASP1, TAX1BP1, TBC1D1, TBC1D19, TBC1D4, TBC1D5, TBC1D8, TBC1D9, TBCA, TBCD, TBCK, TBL1X, TBL1XR1, TBX20, TBX5, TCAF2, TCF4, TEC, TECRL, TEK, TENM1, TENM2, TENM3, TENT2, TENT5A, TERF1, TESC, TET2, TEX9, TFEC, TFPI2, TG, TGFB2, TGFBR2, TGFBR3, TGFBRAP1, TGM2, THBS1, THEMIS, THRB, THSD4, THSD7A, THSD7B, TIAM2, TIMP3, TINAG, TINAGL1, TJP1, TLCD4-RWDD3, TLE1, TLE4, TLL1, TLL2, TLN2, TMED7-TICAM2, TMED8, TMEM108, TMEM117, TMEM131L, TMEM135, TMEM144, TMEM150C, TMEM163, TMEM164, TMEM165, TMEM178B, TMEM181, TMEM232, TMEM236, TMEM260, TMEM267, TMEM33, TMEM47, TMEM64, TMEM65, TMEM71, TMEM74, TMPRSS12, TMTC1, TMTC2, TNFAIP8, TNFRSF10B, TNFRSF11B, TNFRSF12A, TNFRSF19, TNFRSF21, TNFSF13B, TNIK, TNK2, TNNC1, TNNI1, TNNI3, TNNT1, TNNT2, TNPO1, TNRC6B, TNXB, TOGARAM2, TOX, TPD52L1, TPH2, TPK1, TPM1, TPM2, TPM3, TPRG1, TPST1, TRAF3, TRAFD1, TRAK2, TRANK1, TRAPPC9, TRDN, TRHDE, TRIB1, TRIM2, TRIM36, TRIM38, TRIM54, TRIM55, TRIM59, TRIM63, TRIO, TRIQK, TRMT10A, TRPC4, TRPM3, TRPM7, TRPS1, TSACC, TSC22D1, TSC22D2, TSGA10, TSHZ2, TSPAN13, TSPAN15, TSPAN5, TSPAN9, TTC23L, TTC29, TTC6, TTF2, TTLL7, TTN, TUBE1, TUSC3, TWSG1, TXK, TXLNB, TXNIP, TXNRD1, TXNRD3, UBAC1, UBAC2, UBC, UBE2D3, UBE2H, UBE2K, UBE2R2, UBE2U, UBE3A, UBE3D, UBR1, UBR3, UBR5, UGGT2, UGP2, UGT2B11, UGT2B4, ULK3, ULK4, UMAD1, UNC45B, UNC5C, UNC5D, UNC79, UPK1B, UPP2, USO1, USP12, USP15, USP24, USP25, USP28, USP47, USP50, USP53, USP54, USP9X, USP9Y, UTRN, UTY, VAT1L, VAV3, VCAN, VCL, VCP, VEGFC, VEPH1, VIPR2, VMP1, VOPP1, VPS13B, VWA3B, VWA8, VWC2L, VWDE, WDFY3, WDPCP, WDR17, WDR44, WDR49, WDR7, WDR70, WDR72, WEE1, WFS1, WIPF1, WIPF3, WIPI1, WNK2, WNK3, WNT2B, WNT5B, WSB1, WWC2, WWOX, WWP1, WWTR1, XG, XIRP1, XIRP2, XKR4, XKR9, XPO1, XPR1, XRCC4, YAF2, YBX3, YIPF7, ZAR1L, ZBBX, ZBTB10, ZBTB16, ZBTB20, ZBTB34, ZBTB7C, ZC2HC1A, ZC4H2, ZCCHC7, ZCWPW2, ZDHHC11B, ZDHHC14, ZEB2, ZFP36, ZFPM2, ZFR, ZFR2, ZHX2, ZMAT3, ZMAT4, ZNF117, ZNF189, ZNF318, ZNF365, ZNF385B, ZNF385D, ZNF407, ZNF462, ZNF493, ZNF536, ZNF608, ZNF638, ZNF704, ZNF804A, ZNF804B, ZNF827, ZNF91, ZNRF2, ZPLD1, ZSWIM5, ZSWIM6
Column: NIHMS1824360-supplement-Supplemental_Table_27.xlsx-Cardiomyocytes-gene
Caption: the default Wilcoxon rank-sum method. Results are presented for all major cell types observed (**Supplementary Table 27**)

Genes (1244): A2M, ABCA1, ABCA8, ABCA9, ABCC9, ABHD2, ABO, ABR, ACACB, ACE2, ACKR3, ACSS3, ACTA1, ACTA2, ACTC1, ACTG1, ACTN1, ACTN4, ACTR3, ADAM33, ADAMTS1, ADAMTS10, ADAMTS12, ADAMTS6, ADAMTSL3, ADARB1, ADARB2, ADCY3, ADCY5, ADCY9, ADD3, ADGRB3, ADGRF5, ADGRL2, ADH1B, ADISSP, AEBP1, AEBP2, AFF3, AGAP1, AGAP2, AGT, AGTPBP1, AGTR1, AK1, AKAP1, AKAP12, AKAP6, ALDOA, ALPK3, ANAPC16, ANGPTL1, ANGPTL4, ANK2, ANK3, ANKH, ANKRD10, ANKRD29, ANKRD44, ANKS1A, ANKS1B, ANO6, ANTXR1, ANXA2, ANXA5, ANXA6, ANXA8L1, AOC3, AOPEP, APOD, APOLD1, APP, ARF1, ARHGAP15, ARHGAP17, ARHGAP24, ARHGAP26, ARHGAP29, ARHGAP42, ARHGAP44, ARHGAP6, ARHGDIA, ARHGDIB, ARHGEF10L, ARHGEF12, ARHGEF17, ARHGEF28, ARHGEF6, ARHGEF7, ARHGEF9, ARID1B, ARID5A, ARID5B, ARL15, ARMC8, ASAH1, ASAP1, ASB2, ASPN, ASTN1, ATL2, ATP10A, ATP1B3, ATP2A2, ATP2B4, ATP2C1, ATP5F1B, ATP8B1, ATXN1, ATXN2, AVPR1A, AXL, B2M, B3GALNT2, BACE2, BACH1, BAZ2B, BBX, BCAM, BCAS3, BCL2, BCL2L1, BCL6, BEND7, BGN, BLTP1, BMP5, BMPR1A, BMPR2, BNIP3L, BOC, BRD2, BSG, BTBD9, BTF3, BTG1, BTG2, C11orf96, C1R, C1orf21, C3orf70, C7, C8orf88, CABP1, CACNA1A, CACNA1C, CACNA1D, CACNA1H, CACNA2D1, CACNA2D3, CACNB2, CALCOCO2, CALCRL, CALM1, CALR, CAMK2D, CAMK2G, CAMK2N1, CAMTA1, CAP2, CAPZA2, CAPZB, CARHSP1, CARMIL1, CASQ2, CAV2, CAVIN2, CBLB, CCDC102B, CCDC107, CCDC141, CCDC3, CCDC6, CCDC85B, CCDC92, CCL2, CCN2, CD151, CD248, CD36, CD38, CD44, CD59, CD63, CD9, CD99, CDC14B, CDC42BPA, CDH11, CDH13, CDH6, CDIN1, CDK18, CDK6, CDKN1A, CDON, CEBPD, CECR2, CELF1, CENPP, CERS6, CFL1, CHCHD2, CHD1, CHD9, CHORDC1, CHRM3, CITED2, CKB, CKM, CLASP2, CLEC11A, CLIC1, CLIC4, CLIP1, CLMN, CLSTN2, CLU, CMIP, CNBP, CNGA1, CNN1, CNN3, CNNM2, CNTN4, COG5, COL12A1, COL14A1, COL18A1, COL1A2, COL3A1, COL4A1, COL4A2, COL4A5, COL5A3, COL6A2, COL6A3, COLEC11, COLGALT2, COPG2, CORO1C, CORO6, COX4I1, COX4I2, COX5B, COXFA4, COXFA4L2, CPE, CPED1, CPLANE1, CPM, CPT1A, CREB3L2, CRIM1, CRIP1, CRISPLD2, CRTC3, CRYBG3, CSDC2, CSNK1A1, CSNK1E, CSRNP3, CSRP1, CSRP2, CST3, CTBP2, CTDSPL, CTIF, CTNNA3, CTSC, CTSL, CTTNBP2, CUEDC1, CUX1, CXCL12, CYB5R3, CYBA, CYC1, CYFIP1, CYGB, CYP7B1, CYRIA, CYSLTR2, CYTH3, DAAM2, DAB1, DACH1, DAD1, DAPK3, DARS1, DAZAP2, DBI, DCBLD1, DCLK1, DCN, DDAH1, DDIT4, DDX17, DENND1A, DENND2A, DENND2B, DENND3, DGKB, DGKD, DGKG, DGKH, DIAPH1, DIAPH2, DIP2C, DIPK1A, DLC1, DLG2, DLGAP4, DMD, DMPK, DNAJB1, DNAJC10, DNMBP, DOCK10, DOCK11, DOCK3, DOCK6, DOCK8, DOCK9, DOK6, DPH6, DPYD, DPYSL2, DSCAML1, DSE, DST, DSTN, DTNA, DTX3, DUSP1, DYNC1I1, DYNLL1, DYNLT1, EBF1, EBF2, ECHDC2, ECM1, EDA, EDIL3, EDNRA, EEA1, EEF1A1, EEF2, EFHD1, EGFLAM, EHD2, EID1, EIF1, EIF3K, ELL2, ELN, ELOVL2, EMP1, ENAH, ENC1, ENG, ENOX1, ENPP1, ENTPD1, EOGT, EPB41L1, EPB41L2, EPB41L4A, EPHA3, EPHX1, EPS8, ERBB4, ESYT2, ETS1, ETV6, EVA1C, EVI5, EXT1, EZR, F2R, FABP4, FABP5, FADS2, FADS3, FAM107B, FAM110B, FAM13A, FAM13B, FAM13C, FAM162A, FAM162B, FAM168A, FARP1, FAT1, FBLN1, FBN1, FBXL17, FBXL2, FBXL7, FBXO32, FCHSD2, FER, FGD4, FGF1, FGFR1, FHL1, FHL5, FHOD3, FIGN, FILIP1, FILIP1L, FKBP1A, FKBP5, FLNA, FLNB, FLT1, FMO2, FN1, FNBP1L, FOS, FOSB, FOSL2, FOXK2, FOXO3, FOXP1, FREM1, FRK, FRMD3, FRMD4A, FRY, FRZB, FSTL1, FTL, FTO, FUS, FXYD6, FYN, FZD4, GABARAP, GADD45B, GALNT18, GALNT2, GAPDH, GAS6, GATA4, GBE1, GBGT1, GBP2, GEM, GGT5, GHR, GJA4, GJC1, GLS, GMDS, GNB2, GNG11, GPAT2, GPC6, GPCPD1, GPER1, GPHN, GPR20, GPRC5C, GPRIN3, GRID1, GRIN3A, GRINA, GRIP2, GRK5, GRN, GSN, GSTP1, GUCY1A1, GUCY1A2, GUCY1B1, GYPC, H2AJ, H3-3A, H3-3B, HACD1, HCFC1R1, HDAC8, HDAC9, HERC1, HEY2, HEYL, HGF, HIC1, HIF3A, HIGD1B, HIP1, HIPK2, HIVEP1, HLA-A, HLA-B, HLA-C, HMGB1, HMGCLL1, HMGN3, HNMT, HNRNPA2B1, HNRNPDL, HNRNPK, HRC, HSD17B12, HSDL2, HSP90AA1, HSP90AB1, HSP90B1, HSPA1A, HSPA5, HSPA8, HSPB8, HSPG2, ID1, ID4, IFI16, IFI27, IFITM1, IFITM2, IFITM3, IFNGR1, IFT81, IGF1R, IGF2R, IGFBP2, IGFBP5, IGFBP7, IL1RAPL2, IL33, IL34, IL4R, IL6R, IL6ST, IMPA2, INAFM1, INF2, INPP5A, IQCJ-SCHIP1, IQGAP1, IRAG1, ISYNA1, ITGA1, ITGA3, ITGA8, ITGB1, ITGB5, ITIH5, ITM2B, ITM2C, ITPK1, ITPR2, JADE1, JAG1, JAK1, JAK2, JMJD1C, JPH2, JUN, KALRN, KANK1, KANK2, KAT6B, KCNAB1, KCNB1, KCNE4, KCNJ8, KCNMA1, KCNMB1, KCNQ3, KCTD1, KDELR1, KHDRBS3, KIAA0232, KIAA1217, KIAA1671, KIF13A, KIF16B, KIRREL1, KITLG, KLHL29, KTN1, L3MBTL4, LAMA2, LAMA3, LAMA4, LAMA5, LAMB1, LAMP1, LAPTM4A, LBH, LCLAT1, LDB2, LDB3, LDHA, LDHB, LDLRAD4, LGALS1, LGALS3, LGALS3BP, LGI4, LGR6, LHFPL6, LIFR, LIMS2, LIN7A, LIPA, LITAF, LMBRD1, LMCD1, LMOD1, LPL, LPP, LRCH1, LRIG3, LRP1, LRRC8B, LTBP1, LTBP4, LZTS1, MACF1, MACROD2, MAGI1, MAGI2, MAMDC2, MAML2, MAML3, MAN1A1, MAN1C1, MAOA, MAP1B, MAP1LC3A, MAP2, MAP3K5, MAP3K8, MAP4K4, MAPRE2, MAPRE3, MARK1, MAT2A, MB, MBNL1, MCAM, MCC, MCU, MDH2, MED13L, MED14, MEF2A, MEF2C, MEF2D, MEIS2, MEOX2, MEST, MFGE8, MGLL, MGP, MGST2, MICAL1, MICAL2, MICAL3, MICU3, MIF, MKLN1, MLLT10, MMP16, MOB1B, MOB2, MOB3B, MOCS1, MOK, MORF4L1, MPP7, MRTFB, MSI2, MSRB3, MT-ATP6, MT-CO1, MT-CO2, MT-CO3, MT-CYB, MT-ND2, MT-ND3, MT-ND4, MT-ND4L, MT-ND5, MT1E, MT1M, MT2A, MTHFD1L, MTUS1, MUC3A, MXI1, MYADM, MYC, MYH10, MYH11, MYH7, MYH9, MYL12A, MYL12B, MYL2, MYL3, MYL6, MYL9, MYLK, MYO18B, MYO1B, MYO1D, MYO1E, MYO9B, MYOCD, MYOF, MYOM1, NAMPT, NAPA, NAV1, NAV2, NBEA, NBL1, NCALD, NCAM2, NCKAP5, NCOA2, NCOA7, NCOR2, NDFIP1, NDRG2, NEDD9, NES, NET1, NEXN, NFIC, NFKBIZ, NGF, NHS, NHSL1, NIBAN1, NID1, NID2, NLGN1, NMD3, NNMT, NOTCH2, NPNT, NPTN, NR1H3, NR2F2, NR4A1, NR4A2, NR4A3, NRIP2, NRP1, NT5DC1, NTF3, NTN4, NTRK2, NTRK3, NUAK1, NUCKS1, NUDT4, NXN, OAF, OAZ1, OAZ2, OBSCN, OPCML, OR51E1, OSBPL1A, OSBPL9, OSTF1, OXR1, P2RX3, P2RY14, P3H2, P4HA1, P4HB, PABPC1, PACSIN2, PAG1, PALLD, PAM, PAMR1, PARD3, PARD3B, PARM1, PARP8, PARVA, PATJ, PBX1, PCBP1, PCDH17, PCDH7, PCDH9, PCED1B, PCGF5, PCOLCE, PCSK5, PCSK7, PDE10A, PDE1C, PDE3A, PDE4C, PDE4D, PDE4DIP, PDE5A, PDE7B, PDE8A, PDGFA, PDGFC, PDGFRB, PDIA3, PDIA5, PDK4, PDLIM3, PDLIM5, PDLIM7, PDZD2, PDZRN3, PDZRN4, PGF, PGM5, PHF14, PHLDB1, PHLDB2, PIAS1, PICALM, PID1, PIK3C2A, PIP4K2A, PIP5K1B, PITPNC1, PKD2, PKM, PLCB1, PLCB4, PLCL1, PLD1, PLD5, PLEKHA2, PLEKHG3, PLEKHO1, PLN, PLOD1, PLPP1, PLPP3, PLS3, PLXDC1, PLXDC2, PLXNA2, PLXND1, PMEPA1, POMP, PPDPF, PPFIA2, PPIA, PPIB, PPIP5K2, PPM1L, PPP1CB, PPP1R12A, PPP1R12B, PPP1R12C, PPP1R2, PPP1R9A, PPP2R5A, PPP3CC, PRDM16, PRDX1, PRDX4, PRELID2, PREX2, PRICKLE1, PRICKLE2, PRKACB, PRKAG2, PRKCE, PRKG1, PRLR, PRMT9, PROCR, PRR16, PRRX1, PRXL2A, PSAP, PSD3, PSMA7, PSMB1, PTEN, PTGDR2, PTGIR, PTH1R, PTK2, PTMA, PTMS, PTP4A3, PTPN12, PTPN13, PTPN14, PTPN9, PTPRD, PTPRG, PTPRK, PTPRM, PXDN, RAB20, RAB27A, RAB6B, RABAC1, RABGAP1, RAC1, RACK1, RAD51B, RAF1, RALGAPA1, RALGAPA2, RALGPS2, RANBP3L, RAP1A, RAPGEF2, RAPH1, RASAL2, RASSF3, RASSF4, RB1, RBFOX2, RBM20, RBMS1, RBMS3, RBPMS, RBPMS2, RCAN2, RCSD1, REEP1, REEP3, RELL1, REM1, RERE, RERG, RERGL, REV3L, RFTN1, RFX2, RGCC, RGL1, RGS5, RGS6, RGS7BP, RHOBTB3, RHOC, RHOJ, RIC3, RICTOR, RIMS1, RIPOR2, RIPOR3, RNASEK, RNF115, RNF150, RNF216, ROBO1, ROCK1, ROCK2, ROR1, RORA, RPL13, RPL28, RPL34, RPL8, RPLP0, RPS15, RPS15A, RPS16, RPS19, RPS27A, RPS6KA2, RPS8, RTN4, RUNX1, RUNX1T1, RUSC2, RYR2, S100A11, S100A4, S100A6, SACS, SAMD4A, SAMHD1, SASH1, SBSPON, SCN3A, SCN4B, SCN7A, SDC2, SDK1, SEC24D, SELENBP1, SELENOP, SEMA5A, SENP6, SERF2, SERPING1, SERPINH1, SERPINI1, SESN1, SESN3, SGCA, SGCD, SGIP1, SH2D3C, SH3BGRL, SH3BGRL3, SH3D19, SH3KBP1, SH3RF1, SH3RF3, SHISA6, SIK3, SIPA1L1, SIPA1L2, SLC12A2, SLC16A12, SLC16A7, SLC20A2, SLC22A3, SLC24A3, SLC25A3, SLC25A5, SLC25A6, SLC29A1, SLC2A3, SLC38A11, SLC39A11, SLC39A14, SLC40A1, SLC43A3, SLC4A7, SLC7A2, SLC8A1, SLC9A9, SLCO3A1, SLIT3, SLMAP, SMARCD3, SMCHD1, SMG7, SMIM3, SMOC2, SMTN, SMURF1, SNCG, SNTB1, SNX31, SOCS5, SORBS1, SORBS2, SORBS3, SORT1, SOX6, SPARC, SPATA6, SPEG, SPOP, SPRED1, SPRED2, SPRY1, SPRY2, SPTB, SPTBN1, SQSTM1, SRI, SRL, SRP14, SSBP2, SSBP3, SSH2, ST3GAL3, ST6GAL1, ST7, STARD13, STARD9, STAT4, STAT5B, STEAP1B, STEAP4, STK38L, STK39, STOM, STOX2, STX3, SUMO2, SUN1, SUSD5, SVIL, SYNE1, SYNE2, SYNGR2, SYNM, SYNPO2, SYTL2, TACC2, TAGLN, TAGLN2, TANC1, TAOK3, TASP1, TBC1D1, TBC1D5, TBL1X, TBX18, TBX2, TCAP, TCF4, TCF7L2, TEAD1, TESC, TFPI, TGFB3, TGFBR2, TGM2, THBS1, THBS4, THOC2, THRB, THSD7A, THSD7B, TIMP1, TIMP3, TINAGL1, TLE1, TLN2, TMBIM6, TMEM108, TMEM117, TMEM131, TMEM131L, TMEM165, TMEM273, TMEM38B, TMEM50A, TMEM51, TMEM59, TMOD1, TMSB4X, TMTC1, TNFAIP8, TNFRSF19, TNFRSF1B, TNFRSF21, TNIK, TNNC1, TNNT2, TNRC18, TNS1, TNS2, TOX2, TPI1, TPM1, TPM2, TPPP3, TPT1, TRABD2B, TRAF5, TRAK1, TRAPPC9, TRERF1, TRIB2, TRIM22, TSC22D1, TSPAN15, TTLL7, TTN, TUBA1A, TUBA1B, TUBA1C, TUBB, TUBB4B, TWSG1, TXNIP, UACA, UBB, UBC, UBE2E1, UBE2E2, UBE2H, UBR1, UBR4, ULK4, UNC5C, UPB1, USP12, USP47, UTRN, VCL, VCP, VDAC2, VEZT, VGLL4, VIM, VIPR1, VPS13A, VPS13B, VPS45, VWA8, WASF2, WDR1, WDR49, WFDC1, WNK2, WTIP, WWOX, WWP2, WWTR1, XYLT1, YAF2, YAP1, YBX3, YPEL2, YWHAB, ZBTB16, ZBTB20, ZBTB46, ZBTB7C, ZDHHC14, ZDHHC21, ZEB1, ZEB2, ZFAND3, ZFAND4, ZFHX3, ZFP36L2, ZFPM2, ZHX2, ZNF331, ZNF33A, ZNF385A, ZNF385D, ZNF423, ZNF438, ZNF644, ZNF704, ZNG1A, ZSWIM6
Column: NIHMS1824360-supplement-Supplemental_Table_27.xlsx-Peri-SMC-gene
Caption: the default Wilcoxon rank-sum method. Results are presented for all major cell types observed (**Supplementary Table 27**)

Paper: PMC9364913 (part 1 of 2)
